Paper: PMC10611509
Gene lists read by software from the paper's tables and supplementary files (Rummagene). Names were converted to human gene symbols, whatever the organism studied; row order is not kept.

Column: Table_3.xlsx-Sheet1-Core_Enriched_Genes_between_human_decidual_macrophages_and_murine_cluster_0_uterine_macrophages
Caption: two macrophage populations include C1QA, C1QB, C1QC, and TREM2 in the top 7 genes (**Table S3**)  Click here for additional data file
Genes (25): GPR183, LAIR1, MS4A6A, APOE, CTSS, MS4A7, TMEM176A, CCL8, CX3CR1, C3AR1, PLXDC2, STAB1, C1QB, LGMN, GPR34, C1QA, MAFB, TREM2, CCND1, SLCO2B1, FCGR1A, CXCL16, CTSD, IRF8, C1QC
